Paper: PMC6941958 (part 2 of 6)
Gene lists read by software from the paper's tables and supplementary files (Rummagene). Names were converted to human gene symbols, whatever the organism studied; row order is not kept.

Column: 41467_2019_13803_MOESM16_ESM.xlsx-HNSC-Gene; 41467_2019_13803_MOESM16_ESM.xlsx-HNSC-ID
Caption: the tumor suppressors downregulated had low expression (Methods; Fig. 2b, Fig. 7c; Supplementary Data **13**)  Supplementary Data 13
Genes (327): ABCA8, ABI3BP, ACTL6A, ADAM19, ADAMTS14, ADAMTS6, AEBP1, AGFG2, ALOX12, AMPD1, APBA2, AQP1, ARHGAP11A, ASF1B, ASPM, ATAD2, ATAD5, AURKA, AURKB, B2M, BCL2L12, BIRC5, BLK, BRCA1, BRIP1, BST2, BUB1, C1QTNF6, C5orf34, CACNA2D1, CADPS2, CALU, CAPN14, CAV1, CCDC150, CCN4, CCNA2, CCNB1, CCNE2, CCNF, CD300LF, CDC20, CDC25C, CDC45, CDC6, CDC7, CDCA2, CDCA5, CDCA7, CDCA8, CDK1, CDKN3, CDT1, CENPA, CENPE, CENPF, CENPK, CENPL, CENPM, CENPN, CENPO, CEP55, CERCAM, CGN, CHAF1A, CHDH, CHTF18, CIT, CKAP2L, CLEC11A, CLMB, CLSPN, CNN1, CNTD1, COL10A1, COL11A1, COL12A1, COL1A2, COL24A1, COL4A3, COL5A2, COL5A3, COL6A1, COL6A2, COL6A3, COL8A1, CREB3L1, CTHRC1, CTTN, CXCL9, CYP4X1, DBF4, DBF4B, DDIT3, DEPDC1, DEPDC1B, DLGAP5, DLX1, DMRTA2, DNA2, DNMT1, DONSON, DPF1, DSCC1, DSN1, DTL, E2F1, E2F7, ECT2, ELAPOR1, ELAVL2, ELF3, EME1, EPDR1, ESCO2, ETNK2, EXO1, EYA2, FAM111B, FANCA, FANCC, FANCG, FANCI, FAP, FBXO43, FBXO5, FCER1G, FIRRM, FLG, FLRT2, FOLR3, FOXM1, FOXRED2, GALNT12, GAS7, GBP1, GBP5, GINS1, GINS2, GINS4, GLI2, GLRB, GMNN, GPX8, GTSE1, HAL, HAS2, HAUS8, HEY1, HJURP, HROB, HTR1D, IFI35, IFIH1, IFIT3, IGF2BP2, IGFBP6, IGSF11, IL15, IL18BP, IQGAP3, ISG15, ITGA11, ITGA5, ITGA9, ITGAM, KCNE4, KIF11, KIF14, KIF18A, KIF18B, KIF20A, KIF23, KIF2C, KIFC1, KNTC1, LOXL2, LUM, MAD2L1, MCM10, MCM2, MCM4, MCM5, MCM6, MCM7, MCM8, MED30, MEI1, MELK, MFAP2, MICAL2, MKI67, MMP11, MMP17, MPP7, MS4A1, MS4A14, MTBP, MUC20, MUC4, MX1, MYBL2, MYL6B, NAV3, NCAPD2, NCAPG, NCAPG2, NCAPH, NDC80, NEIL3, NEK2, NFIC, NGF, NIPAL1, NKD1, NMNAT2, NOX4, NRG1, NSUN7, NTM, NUF2, NUSAP1, OAS2, OASL, OIP5, OLFM1, OSM, P4HA3, PACC1, PADI2, PAQR6, PBK, PDE4B, PGM5, PHLDB2, PIF1, PKMYT1, PLEKHA7, PLK1, PLK4, PMEPA1, POLE2, POLQ, PRC1, PRIM1, PRIM2, PRNP, PSMC3IP, PSORS1C2, PSRC1, PTGFR, PTPRN, PYGL, RAB11FIP1, RACGAP1, RAD51, RAD51AP1, RAD54B, RAD54L, RBM47, RCN3, RECQL4, RFC4, RFC5, RHEBL1, RMND5B, RNASEH2A, RRM2, RSAD2, RTP4, SCARF2, SCGB3A1, SH2D4A, SIDT1, SIRPB2, SKA1, SKA3, SLAIN1, SLC15A3, SLC7A5, SMC4, SNAI3, SPARC, SPC24, SPC25, STAT2, STIL, STMN1, STX1A, SULF1, SVEP1, SVIP, SYNGR3, TACC3, TCF19, TGFBI, TIMELESS, TJP3, TK1, TM7SF2, TNFRSF12A, TOP2A, TOPBP1, TPCN2, TPRG1, TPX2, TRAIP, TRIP13, TROAP, TTK, TUBA1B, TYMS, UBE2C, UBE2T, USP54, VCAN, VEGFC, WDHD1, WDR76, XAF1, XRCC2, ZNF114, ZNF367, ZNF469, ZNF541, ZWINT, ZYG11A

Column: 41467_2019_13803_MOESM16_ESM.xlsx-KIRC-Gene; 41467_2019_13803_MOESM16_ESM.xlsx-KIRC-ID
Caption: the tumor suppressors downregulated had low expression (Methods; Fig. 2b, Fig. 7c; Supplementary Data **13**)  Supplementary Data 13
Genes (193): ABLIM1, ADHFE1, AFAP1L1, AFAP1L2, AGT, ALS2CL, ANGPT2, ANGPTL4, ANLN, ANO9, APOBEC3B, APP, ARHGAP11A, ASF1B, ASPM, ATAD2, ATP8B1, AURKA, AURKB, B4GALNT1, BIRC5, BNIP3L, BRIP1, BUB1, CA9, CBLN4, CCNE2, CCNF, CCR6, CDC45, CDC6, CDCA7, CDH1, CDK1, CDKN2B, CDKN3, CDT1, CENPA, CENPE, CENPF, CEP170, CEP55, CFAP263, CIDEC, CKAP2L, CLEC14A, COL15A1, COXFA4L2, CPA4, CSMD2, CX3CR1, CYGB, CYP17A1, CYP4A11, DARS1, DEPDC1, DGKI, DIRAS1, DLGAP5, DNER, DNM3, DTL, E2F2, E2F7, E2F8, EGLN3, ELAVL2, ELFN1, EME1, EPCAM, ESCO2, ESRP1, EYA2, EZH2, FAM111B, FAM124B, FANCA, FANCI, FOLR2, FOXM1, FRY, GLYATL1, GNAI1, GPR35, GPRIN1, GPT2, GRIK3, GTSE1, HECW2, HEY2, HJURP, HMMR, HOMER1, HPCAL1, HPS3, IGDCC4, IRAG2, JAG2, JMY, KIF11, KIF14, KIF15, KIF18A, KIF18B, KIF20A, KIF2C, KIFC1, KITLG, LDLR, LDLRAD3, LEF1, LMTK1, LYPD3, MAGI3, MARCHF4, MCM10, MELK, MET, METRNL, MKI67, MTMR11, MXI1, MYO10, NCAPH, NEK2, NEURL1B, NOL3, NR3C1, NT5DC3, NUF2, OIP5, OVOL1, P2RY1, P2RY14, PAQR7, PBK, PCCA, PCDH17, PDIA5, PGM2L1, PGM5, PKMYT1, PLAU, PLCL1, PLIN2, PLK1, PLK4, PLXND1, POLQ, PPP1R1A, PPP1R3B, PRC1, PRKCA, PRR16, PRSS23, PTCH2, RAD51, RAD54L, RASGRP3, RASSF9, RBM47, RECQL4, RIT1, RYR2, SAA1, SAMD14, SCARF1, SEC24D, SEMA3G, SEMA6D, SKA1, SKA3, SLC13A1, SLC27A4, SLC4A11, SLC8A1, SMPDL3A, SPC25, ST6GALNAC3, STIL, STMN3, TBC1D13, TEX264, TLCD1, TMEM140, TOP2A, TRIP13, TSPAN33, TTK, TTYH3, VASH1, WDR62, ZDHHC2

Column: 41467_2019_13803_MOESM16_ESM.xlsx-LIHC-Gene; 41467_2019_13803_MOESM16_ESM.xlsx-LIHC-ID
Caption: the tumor suppressors downregulated had low expression (Methods; Fig. 2b, Fig. 7c; Supplementary Data **13**)  Supplementary Data 13
Genes (355): ADH6, ADRA1B, ADRA2C, ADRB2, ALDH2, ANAPC7, ANKRD22, ANLN, ANXA10, ARHGAP11A, ARID3A, ASF1B, ASPM, ATAD2, ATAD5, AURKA, AURKB, BARD1, BCO2, BHMT, BIRC5, BLM, BRIP1, BUB1, C18orf54, C1orf162, C1orf35, C21orf58, C4orf46, C5orf34, C8A, CBFA2T2, CCDC110, CCNA2, CCNB1, CCND2, CCNE1, CCNE2, CCNF, CCR1, CCT3, CCT6A, CD163, CD200R1, CD244, CD300A, CD4, CDC20, CDC25A, CDC25C, CDC45, CDC6, CDC7, CDCA2, CDCA4, CDCA5, CDCA8, CDK1, CDKN2C, CDKN3, CDT1, CENPA, CENPE, CENPF, CENPH, CENPK, CENPL, CENPM, CENPO, CENPQ, CEP250, CEP55, CHAF1A, CHAF1B, CHEK1, CHEK2, CHTF18, CIDEB, CKAP2, CKAP2L, CKS2, CLSPN, CPAP, CR1, CRHBP, CSF1R, CYP8B1, DBF4, DBF4B, DDR1, DDX11, DEPDC1, DEPDC1B, DEPDC7, DIAPH3, DIRAS3, DLGAP5, DMGDH, DNA2, DNASE1L3, DNMT1, DONSON, DPEP2, DSCC1, DSN1, DTL, DTYMK, DUSP2, E2F1, E2F2, E2F7, E2F8, ECT2, EHMT2, EME1, ENO1, ESCO2, ESPL1, ESR1, ETFDH, EXO1, EZH2, FAM111B, FAM167B, FANCD2, FANCE, FANCG, FANCI, FBLIM1, FBP1, FBXO43, FCN1, FIGNL1, FIRRM, FITM1, FLVCR1, FOXM1, FPR1, GAS2L3, GATA3, GCDH, GCNT3, GINS1, GINS2, GINS3, GINS4, GLS, GLYAT, GLYATL1, GNA14, GPR146, GPSM2, GTSE1, GYS2, H2AX, H2AZ1, HAO1, HJURP, HK3, HMGA1, HMGB2, HMGCL, HMMR, HROB, HSD17B13, IFI27L2, IL27, ILF2, ILF3, INCENP, IQGAP3, ITGB3BP, ITPR3, IVD, KCNJ10, KIF11, KIF14, KIF15, KIF18A, KIF18B, KIF20A, KIF20B, KIF23, KIF24, KIF2C, KIFC1, KNTC1, LCAT, LIG1, LILRB1, LILRB2, LIN9, LMNB1, LMNB2, MAD2L1, MCC, MCM10, MCM2, MCM3, MCM4, MCM5, MCM6, MCM7, MCM8, MELK, MFSD2A, MKI67, MND1, MSH2, MTBP, MYBL2, MYO1F, NCAPD2, NCAPG, NCAPG2, NCAPH, NDC80, NDRG1, NDRG2, NDRG3, NEIL3, NEK2, NFAM1, NLRP3, NRM, NUF2, NUSAP1, NVL, OGDHL, OIP5, P2RY13, PBK, PCK1, PCNA, PDE2A, PDE6G, PEX11G, PHF19, PIF1, PKMYT1, PLK1, PLK4, PNPLA7, POC1A, POGZ, POLA2, POLD1, POLE2, POLQ, PRC1, PRIM1, PRIM2, PRKCB, PRODH2, PROK1, PRPF3, PRR19, PSMC3IP, PSRC1, PTTG1, PYGO2, RACGAP1, RAD51, RAD51AP1, RAD54L, RBL1, RECQL4, RFC4, RGS18, RIBC2, RNASEH2A, RRM2, RTKN2, S100A11, SANBR, SARDH, SASS6, SEMA3G, SHCBP1, SIGLEC1, SIGLEC11, SIGLEC7, SIGLEC8, SIGLEC9, SKA1, SKA3, SLC22A11, SLC27A5, SLC39A5, SLC6A13, SLC7A8, SLC8A1, SLCO2A1, SMC2, SMC4, SNRPB, SOX9, SPATS2, SPC24, SPC25, SPP1, ST3GAL6, STARD5, STEAP4, STIL, STIP1, STMN1, TACC3, TAGAP, TBXAS1, TCF19, TCOF1, TEK, TET1, THBS1, TIPIN, TK1, TM6SF2, TMEM106C, TMEM154, TMEM201, TOP2A, TPM3, TPX2, TRAF5, TRAIP, TRIP13, TROAP, TTC36, TTF2, TTK, TUBA1B, TUBB, TYMS, UBAP2L, UBE2C, UBE2T, UGT2B7, VIPR1, VRK1, WDHD1, WDR62, WDR76, XPO5, XRCC2, XRCC3, YEATS2, ZNF107, ZNF273, ZNF296, ZNF519, ZNF530, ZNF93, ZWILCH, ZWINT

Column: 41467_2019_13803_MOESM16_ESM.xlsx-LUAD-Gene; 41467_2019_13803_MOESM16_ESM.xlsx-LUAD-ID
Caption: the tumor suppressors downregulated had low expression (Methods; Fig. 2b, Fig. 7c; Supplementary Data **13**)  Supplementary Data 13
Genes (464): ACP5, ACVRL1, ADA, ADAMTSL5, ADCY4, AFAP1L1, AGMAT, AIMP2, AK1, AKR1B10, ALDH2, ALDOA, ALG3, ANGPTL1, ANLN, APOBEC3B, ARHGAP11A, ARHGAP24, ARHGAP30, ARID5A, ASF1B, ASNS, ASPM, ATAD2, ATAD5, AURKA, AURKB, BARD1, BCL2A1, BCL2L12, BCL6B, BLM, BMAL2, BRCA1, BRI3BP, BRIP1, BRIX1, BTG2, BUB1, C1orf162, C4orf46, C5AR1, C5orf34, CAD, CALCRL, CAPN8, CBX2, CBX3, CCDC102B, CCDC137, CCDC150, CCDC18, CCDC34, CCNA2, CCNB1, CCNE1, CCNE2, CCNF, CCRL2, CCT2, CCT5, CCT6A, CD101, CD163, CD207, CD302, CD34, CD37, CD83, CD93, CDC25A, CDC7, CDCA2, CDCA4, CDCA8, CDH24, CDK1, CDK4, CDK5R1, CDT1, CENPE, CENPF, CENPH, CENPK, CENPL, CENPN, CENPO, CEP55, CFAP20DC, CHAC2, CHAF1A, CHAF1B, CHRNA5, CHTF18, CKAP2, CKAP2L, CLDN5, CLEC14A, CLEC1A, CLSPN, CNIH2, CPS1, CRTAM, CRY2, CRYM, CTHRC1, CXCL10, CYGB, CYP4B1, CYYR1, DAPK2, DARS2, DBF4B, DCN, DENND2A, DEPDC1, DEPDC1B, DKK3, DLEC1, DNA2, DNASE1L3, DNMT3B, DOCK8, DONSON, DPP4, DSCC1, DSN1, DTL, DTYMK, DUOXA1, DYNC2H1, E2F1, E2F2, E2F3, E2F7, E2F8, ECSCR, ECT2, EIF4EBP1, EME1, EMP2, ENG, ENPP2, ENTREP1, EPAS1, EPB41L2, EREG, ESAM, ESCO2, ESPL1, EVI2B, EYA2, EZH2, F10, FAM111B, FAM13C, FAM162B, FAM43A, FANCA, FANCD2, FANCG, FANCI, FAR2, FASTKD4, FCER1G, FEZ1, FGD5, FHL5, FIGNL1, FIRRM, FLI1, FLT4, FOXF1, FOXM1, FRY, FXYD4, FZD4, GAL, GAPDH, GART, GAS7, GGH, GIMAP1, GIMAP6, GIMAP8, GINS1, GINS2, GINS3, GINS4, GIPC3, GMNN, GNAQ, GNG11, GNG7, GNPNAT1, GPR65, GPR84, GRK5, GTSE1, GUCY1A2, GYPC, H2AX, HCST, HES6, HK3, HLF, HLTF, HLX, HMBS, HMGA1, HMGB2, HMMR, HPDL, HPGDS, HSP90B1, HSPA12B, HSPD1, HVCN1, IFI30, IGF2BP3, IL12RB2, ILF2, INCENP, INHA, INPP5K, INTS8, IQGAP3, ITGA10, ITGAL, ITGAX, JAM2, JAM3, KANK3, KIF11, KIF14, KIF18A, KIF20A, KIF20B, KIF23, KIF3C, KIFC1, KNTC1, LAMC3, LGI2, LMNB1, LMNB2, LPXN, LRP2BP, LRRC32, LRRC36, LSAMP, LST1, LY86, LYL1, MAD2L1, MAGI1, MAP6, MATK, MCC, MCM2, MCM4, MCM6, MCM7, MCM8, MELK, MEST, MFAP3L, MFSD2B, MKI67, MMRN2, MND1, MNDA, MPHOSPH9, MS4A14, MTHFD2, MYBL1, MYBL2, MYCT1, MYLK, MYO1F, NCAPD2, NCAPD3, NCAPG2, NCF2, NCKAP1L, NDC80, NDRG2, NEDD9, NEFH, NEIL3, NES, NFAM1, NOTCH4, NOVA2, NRN1, NTAQ1, NTNG1, NUDT1, NUP155, NUSAP1, NXPH3, OIP5, OSCAR, PAFAH1B3, PAH, PBK, PCDH12, PCDH17, PCNA, PDE2A, PFKP, PGAM5, PHLDA2, PIF1, PIK3IP1, PILRA, PKMYT1, PLA2G10, PLCL1, PLK1, PLLP, POC1A, PODXL, POLB, POLE, POLQ, POP1, PPIF, PRAM1, PRC1, PREX1, PRIM1, PRIM2, PRKDC, PRKG1, PRTFDC1, PSAT1, PSMD11, PSMG3, PSRC1, PTGFR, PTTG1, PUS1, RACGAP1, RAD51, RAMP2, RAPGEF4, RASIP1, RASSF2, RBL1, RBM28, RBMS3, RCOR2, RECK, RECQL4, RFC3, RFC5, RFWD3, RHOJ, RNASEH2A, ROBO4, RPL39L, RPP40, RRM2, RTN4RL1, RUNX1T1, S1PR1, SACK1A, SACK1D, SAMHD1, SASS6, SBSN, SCARF1, SEC61G, SELENBP1, SELP, SEMA3G, SERPING1, SH2D3C, SHANK3, SHCBP1, SHMT2, SIGLEC1, SIGLEC7, SIRPA, SKA1, SKA3, SKP2, SLA, SLC15A3, SLC2A9, SLC31A2, SLC7A5, SLCO2B1, SNRK, SNTN, SOBP, SOX7, SPATA18, SPATS2, SPI1, SRPK1, ST6GALNAC6, STAC3, STARD13, STIL, STMN1, STOM, STX11, SUV39H2, SYNM, TACC3, TARS1, TBC1D7, TBX3, TCF19, TCF4, TIE1, TIMELESS, TK1, TLL1, TMEM106C, TMEM156, TMEM182, TMEM204, TMEM45A, TMEM79, TNFRSF9, TOP2A, TPI1, TRIP13, TRPV2, TSPAN18, TTF2, TTK, TUBA1C, TUBG1, TXNRD1, TYMS, TYROBP, UBE2C, UBL3, UCK2, USH1C, USHBP1, VASH1, VGLL3, VSIG2, WASF1, WDHD1, WDR62, WDR76, XPO5, XPOT, XRCC3, YBX2, ZBTB16, ZEB1, ZEB2, ZMYND19, ZNF366, ZNF367, ZNF423, ZWILCH

Column: 41467_2019_13803_MOESM16_ESM.xlsx-LUSC-Gene; 41467_2019_13803_MOESM16_ESM.xlsx-LUSC-ID
Caption: the tumor suppressors downregulated had low expression (Methods; Fig. 2b, Fig. 7c; Supplementary Data **13**)  Supplementary Data 13
Genes (614): ABCA6, ABHD3, ABI3, ACADL, ACTL6A, ADAM23, ADAMTSL3, AHNAK2, AIM2, AKAP12, AKAP13, AKNA, ALG3, ALOX5, ANGPTL1, ANLN, ANXA6, AOC3, APBB1IP, APCDD1L, APLNR, ARHGAP11A, ARHGAP18, ARHGAP25, ARHGAP30, ARHGAP31, ARHGDIB, ARL14, ARRB2, ASF1B, ASPM, ATAD2, ATAD5, AURKA, AURKB, AXIN2, BCAN, BCL2A1, BCL6B, BIRC5, BLM, BMP2, BRCA1, BRI3BP, BRIP1, BST1, BUB1, C19orf38, C1QB, C1QC, C1orf162, C3AR1, C8orf76, CACNA1H, CARD9, CASS4, CCDC138, CCDC150, CCDC18, CCNA1, CCNA2, CCNB1, CCNE2, CCNF, CCR1, CCR2, CCT7, CD163, CD1C, CD247, CD300C, CD302, CD33, CD37, CD4, CD52, CD53, CD69, CD86, CD93, CDC20, CDC25A, CDC45, CDC6, CDC7, CDCA2, CDCA5, CDCA7, CDCA8, CDH3, CDH5, CDK1, CDK2, CDKN3, CDT1, CELF2, CENPE, CENPF, CENPH, CENPK, CENPL, CENPM, CENPO, CEP152, CEP250, CHAF1A, CHEK1, CHRNA5, CIITA, CKAP2, CKAP2L, CKAP5, CLEC10A, CLEC12A, CLGN, CLSPN, CMKLR1, CNRIP1, COL6A6, COL9A2, COX5A, CPAP, CPM, CPSF3, CRTAM, CSDC2, CSE1L, CSF1R, CSF2RB, CST7, CTSW, CX3CR1, CXCL10, CXCL12, CXCL17, CYTIP, CYYR1, DBF4, DCN, DEPDC1, DEPDC1B, DGKH, DHX34, DHX36, DIAPH3, DIRAS2, DKK2, DLC1, DLGAP5, DLL4, DNA2, DNAJB11, DNAJC2, DNAJC5B, DNMT1, DNMT3B, DOCK10, DOCK2, DOCK8, DOK2, DOK3, DOK6, DOLPP1, DPEP2, DPY30, DSC3, DSN1, DTL, DTYMK, E2F1, E2F2, E2F6, E2F7, EBF1, ECT2, EIF2B5, EME1, ENG, ENPP2, EPB41L3, EPHA7, EPOR, ESCO2, ESPL1, EXO1, EXOSC2, F13A1, F2RL2, FAM111B, FAM13C, FAM78A, FANCA, FANCD2, FANCI, FANCM, FBLN5, FBP1, FBXO5, FCER1G, FCGR3A, FCHO2, FCN1, FEZF1, FGD3, FGD5, FGL2, FGR, FIGNL1, FLI1, FLT1, FLT4, FMNL1, FOXE1, FOXM1, FOXRED2, FPR2, FRZB, FUT6, FZD4, GAPT, GARIN5B, GAS7, GBP4, GEMIN6, GIMAP1, GIMAP2, GIMAP4, GIMAP5, GIMAP6, GIMAP7, GIMAP8, GINS1, GINS2, GINS4, GLI1, GLIPR2, GMNN, GNG2, GNGT2, GPA33, GPN1, GPR65, GPRIN3, GPSM3, GRAP2, GRTP1, GTSE1, GYPC, GZMM, H2AX, HAUS8, HCK, HCST, HEATR1, HES2, HJURP, HLA-DMB, HLA-DOA, HLA-DQA1, HLA-DQA2, HLA-DQB1, HLA-DRA, HLA-DRB1, HLA-DRB5, HLA-E, HMGB2, HNMT, HPGDS, HROB, HSD11B1, IFI30, IFIT3, IGF2BP2, IGSF6, IKZF1, IL10RA, IL12RB1, IL4I1, IL6ST, IL7R, INCENP, INPP5D, IQGAP2, IQGAP3, IRF8, ITGAM, ITK, KCNH1, KCNJ8, KCTD12, KDR, KIF11, KIF14, KIF15, KIF18A, KIF18B, KIF20A, KIF20B, KIF23, KIF24, KIF2C, KIFC1, KL, KLRB1, KLRD1, KMO, KNTC1, KRT13, KRTCAP3, LAG3, LAIR1, LAPTM5, LAT2, LCP2, LDB2, LIG1, LILRB1, LIN9, LIPA, LMBRD1, LMNB1, LMNB2, LRRC8E, LSG1, LSM4, LSM7, LST1, LY86, LYLDT1, LYVE1, MAD2L1, MAP1B, MAP3K3, MAPRE2, MARCKSL1, MARK1, MASTL, MATK, MAZ, MCM10, MCM2, MCM3, MCM4, MCM5, MCM7, MCM8, MED10, MELK, MEOX2, METTL2A, MFN1, MFNG, MGAT4A, MITF, MKI67, MMP1, MMRN1, MMRN2, MNDA, MPEG1, MPHOSPH9, MRAS, MRPL11, MRPL47, MRPS26, MRTO4, MS4A4A, MSR1, MTBP, MYBBP1A, MYBL2, MYH7B, MYNN, MYO1F, MYO1G, NAA20, NAA50, NCAM2, NCAPD2, NCAPD3, NCAPG, NCAPG2, NCAPH, NCF2, NCKAP1L, NDC80, NDUFB5, NEGR1, NEIL3, NEK2, NFATC2, NKAIN2, NLRP3, NMD3, NOL10, NOL11, NOP2, NOP58, NOSTRIN, NRP1, NTNG1, NUF2, NUSAP1, NXPH3, OLFML1, OPA1, P2RY14, PAG1, PARVG, PAXIP1, PBK, PCDH1, PCDH12, PCDH17, PCNA, PDCD10, PDE1B, PDK1, PEAR1, PFKFB4, PGM5, PIF1, PIGR, PIK3CG, PIK3R5, PKMYT1, PLA1A, PLCB2, PLCL2, PLD4, PLK1, PLK4, PLXNC1, PLXND1, PNO1, POC1A, POLA2, POLD1, POLE, POLQ, POP7, PPM1G, PPP1R16B, PRC1, PREX1, PRIM2, PRKDC, PSMD11, PSRC1, PTAFR, PTGDS, PTGER2, PTGIR, PTH1R, PTPN22, PTPRN2, PTPRO, PXMP4, RAB20, RAB3B, RAB8B, RACGAP1, RAD51AP1, RAD54B, RAD54L, RAG1, RANBP1, RASGRP3, RASGRP4, RASL12, RASSF2, RBL1, RBMS2, RCC1, RCSD1, RECQL4, RFC3, RFC4, RFC5, RFTN1, RFTN2, RFWD3, RGS13, RGS18, RGS5, RHOJ, RHOV, RMI1, RNASE1, ROBO4, RRM2, RTN1, SAC3D1, SACK1D, SAMHD1, SAMSN1, SASS6, SCARF1, SCGB1A1, SDR16C5, SELE, SELP, SELPLG, SENP2, SERPING1, SFXN1, SH2B3, SH2D3C, SH3D19, SHE, SIGLEC1, SIGLEC5, SIGLEC7, SIRPB2, SKA1, SKA3, SLA, SLC15A3, SLC25A15, SLC2A5, SLC38A11, SLC5A12, SLC7A7, SLCO2B1, SLIT2, SMC2, SMC4, SMYD5, SNAI3, SNRK, SNRPD2, SNX20, SORBS2, SOX17, SPC24, SPC25, SPI1, SPOCK1, SPOCK2, SPRY1, STIL, STIP1, STMN1, STRBP, SULT1C4, SUV39H2, TACC3, TAF5, TAGAP, TAL1, TBX21, TCOF1, TEK, TEX10, TFEC, THOP1, TIMELESS, TIMM10, TIPE2, TIPIN, TJP3, TK1, TLR4, TM6SF1, TMC5, TMEM119, TMEM140, TMEM150B, TMEM156, TMEM201, TMPO, TNFRSF1B, TOMM40, TOP2A, TOPBP1, TPX2, TREM1, TREM2, TRIM22, TROAP, TRPV2, TRUB2, TSPAN4, TTK, TTYH3, TUBB, TYMS, TYROBP, UBA7, UBE2C, UBE2O, UBE2T, UBL3, UCHL1, URB2, USHBP1, VAMP5, VIM, VNN2, VPS37D, WDFY4, WDHD1, WDR12, WDR62, WNT7B, XRCC2, XRCC3, ZEB1, ZEB2, ZNF367, ZNF423, ZNF639, ZWILCH, ZWINT

Column: 41467_2019_13803_MOESM16_ESM.xlsx-PRAD-Gene; 41467_2019_13803_MOESM16_ESM.xlsx-PRAD-ID
Caption: the tumor suppressors downregulated had low expression (Methods; Fig. 2b, Fig. 7c; Supplementary Data **13**)  Supplementary Data 13
Genes (81): ADAMTS5, AFAP1L2, ALB, ALOX15, ANGPTL4, ANLN, ARHGAP11A, ASF1B, ATP2A3, B3GNT3, BCL2, BIK, BNIPL, CABP4, CACNA1D, CAPG, CASKIN1, CDCA2, CDH23, CDH7, CDT1, CENPK, CEP55, CHST2, CIT, CSPG4, CYP3A5, CYSLTR2, DIAPH3, DTL, EGF, EML6, ENPP6, EPCAM, ERG, ESCO2, FAM111B, FANCA, FZD8, GLI3, HECW1, HES4, ID3, KCNH8, KCNJ5, KIF11, KIF20A, KIF26B, KLHL30, LRRC2, LRRC56, LSAMP, MAP1B, MARCKSL1, MCM10, MESP1, MGAT5B, MIPEP, MYBL2, NTRK3, NUSAP1, PDK4, PRODH, RAB11FIP2, RHOBTB2, RHPN1, RIMS3, RRM2, SAMD14, SEMA3D, SHCBP1, SLC25A21, TGM4, TMEM108, TMEM145, TMEM184A, TNIK, TOP2A, TPX2, TTK, UNC5B

Column: 41467_2019_13803_MOESM16_ESM.xlsx-READ-Gene; 41467_2019_13803_MOESM16_ESM.xlsx-READ-ID
Caption: the tumor suppressors downregulated had low expression (Methods; Fig. 2b, Fig. 7c; Supplementary Data **13**)  Supplementary Data 13
Genes (133): ADAMTSL3, ADCY2, ANK2, ANKZF1, ARHGAP10, AURKA, AURKB, BIRC5, BLM, BUB1, CACNA2D1, CCNL2, CD177, CD180, CDCA5, CDK1, CENPE, CENPN, CENPO, CEP55, CKS2, CLIP3, CNRIP1, CSF2RB, CSF3, CYBRD1, DCLK1, DLGAP5, DNA2, DOCK2, DONSON, DPYSL3, DTL, DZIP1, E2F7, EFEMP1, EMILIN1, ESPL1, EXO1, FAM110B, FANCI, FCRLA, FEZ1, FGL2, GINS3, GTSE1, GUCA2B, GYPC, HEPACAM2, HROB, IKZF1, IL10RA, IRAG2, JAM2, JAM3, JAZF1, KIF14, KIF18A, KIF18B, KIF2C, LAYN, MAD2L1, MAF, MCM10, MEIS1, MGP, MPDZ, MPEG1, MYLK, NCAPG, NCAPH, NEIL3, NIBAN1, NR3C1, NRP2, NUF2, NUSAP1, P4HA3, PALM, PDE2A, PIK3CG, PKMYT1, PLEKHO1, PLK1, PLK4, PRC1, PRKCB, PSRC1, PTPRC, PTPRCAP, PTPRM, PTPRS, PTPRZ1, RACGAP1, RAD51AP1, RASL12, RCC1, RCSD1, RECK, RFC3, RRM2, SALL2, SCG2, SELL, SETBP1, SGIP1, SLC22A17, SLC25A27, SLC8A1, SPC25, SPOCK2, SSPN, SUV39H2, TCL1A, TGFB1I1, TOP2A, TRIP13, TROAP, TTK, TUB, TUBB6, UBE2T, UQCC6, VGLL3, VPREB3, WDFY4, WDR27, WDR62, WNT2B, XRCC2, ZEB1, ZFPM2, ZNF831

Column: 41467_2019_13803_MOESM16_ESM.xlsx-STAD-Gene; 41467_2019_13803_MOESM16_ESM.xlsx-STAD-ID
Caption: the tumor suppressors downregulated had low expression (Methods; Fig. 2b, Fig. 7c; Supplementary Data **13**)  Supplementary Data 13
Genes (245): ACTG1, ANLN, ARHGAP11A, ATAD2, ATAD5, BIRC5, BRCA1, BRIP1, BTNL3, BUB1, C18orf54, CBX8, CCDC138, CCDC150, CCDC18, CCNA2, CCNB1, CCNE2, CCNF, CCT2, CD274, CD300LF, CD74, CD80, CDC20, CDC45, CDC6, CDC7, CDCA2, CDCA5, CDCA7, CDCA8, CDK1, CDT1, CENPA, CENPE, CENPF, CENPL, CENPN, CEP72, CHAF1A, CHAF1B, CHEK1, CHEK2, CHIT1, CHTF18, CILP, CIT, CKAP2, CKAP2L, CKAP5, CKS2, CLDN4, CLSPN, CSE1L, CTLA4, CXCL9, DBF4, DBF4B, DDX21, DEPDC1, DEPDC1B, DHX34, DIAPH3, DLGAP5, DNASE1L3, DNMT1, DPY19L2, DSCC1, DSN1, E2F1, E2F3, E2F7, E2F8, EAF2, ECT2, F2R, FAM111B, FANCA, FANCD2, FANCI, FCGR3A, FOXM1, GGH, GINS1, GINS2, GINS4, GPR84, GTPBP4, GTSE1, GYPC, GZMB, HJURP, HK3, HMGA1, HMMR, HPGDS, HSP90AA1, HSPD1, IL17RB, IL2RA, IL4I1, IQGAP3, KAT2A, KCNA5, KCNE3, KIF11, KIF14, KIF18A, KIF18B, KIF20A, KIF20B, KIF24, KIF2C, KIFC1, KLHDC7B, KNTC1, KREMEN2, KRT5, KRT6C, L3MBTL4, LIG1, LILRB2, LMNB1, LMNB2, LRRC10B, MAD2L1, MAPK15, MCM10, MCM2, MCM3, MCM4, MCM7, MCM8, MELK, MFAP2, MKI67, MND1, MNX1, MSH2, MTBP, MTHFD1L, MTHFD2, MYBL2, NCAPD2, NCAPD3, NCAPG, NCAPG2, NDC80, NEIL3, NEK2, NOP2, NOP56, NUDCD1, NUF2, NUP107, NUSAP1, PAICS, PASK, PBK, PCNA, PDGFRB, PDK4, PIF1, PKMYT1, PLAU, PLK1, PLK4, POC1A, POLD1, POLE, POLQ, POP1, PPAT, PPP2R2C, PRAME, PRC1, PRKDC, PRR19, PRR22, PSAT1, PSMC3IP, PSMD3, QSOX2, RACGAP1, RAD51, RAD51AP1, RAD54B, RAD54L, RBL1, RBM28, RCC1, RCC2, RECQL4, RFC4, RFWD3, RGS4, RIBC2, RRM2, SACK1H, SCARA3, SCARA5, SCN4B, SFN, SHCBP1, SIGLEC7, SKA1, SKA3, SLAMF8, SLC29A2, SLC5A6, SMC2, SMC4, SNRPD1, SPC24, STIL, SUV39H2, TACC3, TAP1, TCOF1, TFAP4, TFRC, TIMELESS, TMEM201, TOMM34, TOMM40, TOP2A, TPX2, TRIP13, TTF2, TTK, TYMS, UBE2C, URB2, USP2, WARS1, WDHD1, WDR62, XPO5, XRCC2, ZNF239, ZNF28, ZNF367, ZNF385B, ZWILCH

Column: 41467_2019_13803_MOESM16_ESM.xlsx-THCA-Gene; 41467_2019_13803_MOESM16_ESM.xlsx-THCA-ID
Caption: the tumor suppressors downregulated had low expression (Methods; Fig. 2b, Fig. 7c; Supplementary Data **13**)  Supplementary Data 13
Genes (617): ABCA9, ABCC3, ABR, ABTB3, ACACB, ACHE, ACSL5, ACSM5, ACTBL2, ADAM22, ADAMTS14, ADAMTSL5, ADCY8, ADM2, AHNAK2, AHR, ALB, ALDH1A1, ALDH3B1, ALOX15B, ALOX5, AMIGO2, ANGPTL4, ANKS1B, ANO5, ANPEP, ANXA1, APOC1, APOE, AQP5, AQP9, ARHGAP19, ARHGAP24, ARL14, ARSI, ASF1B, ASPHD1, ASXL3, ATP10A, ATP2C2, B3GNT3, B3GNT7, BAIAP3, BASP1, BCL11A, BCL2, BCL2L1, BHLHE40, BID, BIRC7, BMAL1, BMP1, BNC1, BRSK2, C19orf33, C1orf116, C1orf226, C2CD4A, C2CD4B, C3, CACNG4, CADM3, CAMK2N1, CATSPER1, CBLN1, CCDC141, CCL13, CCL17, CCL20, CCL22, CCNA1, CCND1, CCNE2, CCNI2, CD109, CD177, CD1A, CD300LG, CD37, CD3E, CD55, CD70, CDC42EP1, CDC42EP5, CDC6, CDH11, CDH16, CDH3, CDH6, CDKL1, CDKN2B, CDON, CDSN, CELF4, CFI, CHGB, CHRNA4, CHST2, CLCNKA, CLCNKB, CLDN1, CLDN10, CLEC5A, CLU, CLUL1, CMTM3, CNTN3, COL10A1, COL11A1, COL1A1, COL23A1, COL7A1, COL8A2, COLEC10, COMP, CORO2A, CORO2B, CREB5, CRLF1, CSF2, CSGALNACT1, CSMD2, CST2, CST5, CST6, CTH, CTLA4, CTSC, CTXN1, CXCL1, CXCL17, CXCL5, CYP17A1, CYP1B1, CYP2S1, CYP7B1, CYSLTR2, CYTIP, DCBLD2, DDB2, DEPDC1B, DGKI, DHRS3, DIAPH3, DIO1, DIO2, DIRAS1, DIRAS2, DIRAS3, DNAAF8, DNAH6, DNALI1, DOK7, DPP4, DPY19L1, DPY19L2, DPYSL3, DRAM1, DSC2, DTL, DTX4, DUSP5, EBI3, ECE1, EHF, ELF3, ELMO1, EMILIN2, EML6, EMP2, ENDOD1, ENPP3, ENTPD2, ENTREP2, EPHA4, EPHX3, EPHX4, EPYC, EREG, ESPN, ESRRG, ETHE1, ETNK2, ETV1, ETV5, EVPL, F5, FAHD2A, FAM111B, FAM163A, FAM167A, FAM171B, FAM178B, FAM181B, FAM43A, FAP, FAS, FBLN7, FBN3, FBXO15, FBXO2, FCER1A, FER1L6, FERMT1, FGF2, FNDC4, FOXQ1, FRMD5, FSTL3, FUT3, FYN, FZD8, G0S2, GABRB2, GALNT5, GALNT7, GAP43, GARNL3, GATA5, GATM, GGCT, GJB3, GJB4, GJB6, GLDN, GNA14, GNLY, GOLGA7B, GP1BA, GPM6A, GPR132, GPR161, GPR162, GPR37, GPR87, GPX3, GRB7, GRIK4, GRIN2C, HCN4, HES2, HGD, HIGD1B, HK3, HKDC1, HLF, HMGA2, HOXD1, HPSE, HRH1, HROB, HS6ST3, HSD11B2, HSPA6, HYOU1, ICAM1, ICAM5, ID4, IER5L, IFIT2, IFT70A, IFTAP, IGF2BP2, IGF2BP3, IGFBP6, IGFBPL1, IGFL2, IGSF6, IGSF9, IL17RD, IL18R1, IL1RAP, IL1RN, IL23A, IL7R, INF2, IP6K3, IQGAP2, IQGAP3, IRAK2, IRF5, IRS1, IRX6, ISYNA1, ITGA2, ITGA3, ITGB4, ITGB6, ITPR1, IVL, IYD, KCNIP3, KCNJ2, KCNQ1, KCNQ3, KCNS3, KIF19, KIF6, KLF15, KLK10, KLK11, KLK12, KLK6, KLK7, KRT13, KRT15, KRT19, KRT6A, KY, L3MBTL4, LAD1, LAMB3, LAMC2, LCN2, LDHD, LEMD1, LGI3, LIFR, LIMD2, LINGO2, LMO3, LOX, LPAR5, LRATD1, LRATD2, LRG1, LRP1B, LRP2, LRP4, LRRC2, LRRK2, LTB, LTBP1, LY6E, LY6G6C, MACC1, MACROD2, MAFF, MAG, MAP1LC3C, MAP2, MAP3K6, MARCO, MATN2, MBOAT2, MCM10, MCTP2, MDK, ME3, MEGF9, MET, MFAP2, MFGE8, MICAL2, MIOX, MLXIPL, MMP11, MMP16, MPPED2, MPZL2, MRO, MSI1, MST1R, MT1F, MT1M, MT3, MTHFD1L, MTMR11, MUC1, MUC21, MXRA8, MYBPH, MYH10, MYO3A, NAB2, NAPSA, NCAM1, NELL2, NGEF, NGFR, NIBAN1, NMNAT3, NOD1, NOL4, NOX4, NPTXR, NR1D1, NRIP1, NRP2, NT5E, NXN, OGDHL, OLAH, OR2W3, OSBPL10, OSCAR, OTOS, P2RY6, PALM, PALM3, PAPPA, PAQR4, PBX4, PCSK2, PDE11A, PDE4C, PDE5A, PDE9A, PDGFRA, PDLIM4, PDZK1IP1, PDZRN4, PERP, PGF, PHACTR3, PHLDA2, PHLDA3, PHLDB2, PHYHIP, PKP1, PKP2, PLA2R1, PLAG1, PLCD3, PLEKHH1, PLEKHN1, PLXNC1, PMEPA1, PNP, PNPLA5, POLE2, PON2, POPDC3, PPARGC1A, PPM1L, PPP1R1B, PPP2R2C, PRICKLE1, PRKCQ, PRKG1, PRMT8, PROC, PROS1, PRR15, PRRT4, PRSS1, PRSS22, PRSS23, PRSS3, PRTG, PSG1, PTPRE, PTPRQ, PTPRR, PTPRU, QPCT, QSOX1, RAB27A, RAB27B, RAD23B, RAMP1, RANBP3L, RASD2, RASGEF1B, RASGRF1, RASSF6, REEP2, REN, RET, RGS16, RGS4, RGS9, RIMBP2, RIMS4, RIN1, RINL, RNF150, ROR1, RSPO4, RXRG, RYR1, RYR2, S100A16, S100A2, S100A4, S100A6, S100A9, S100B, SACK1A, SCD, SCEL, SCN1B, SDC2, SDC3, SDC4, SDK1, SDK2, SDR16C5, SEL1L3, SELL, SEMA3D, SERPINA1, SFN, SFTPB, SH2D4A, SH2D6, SHANK2, SIGLEC15, SIGLEC6, SLAMF1, SLC14A2, SLC1A5, SLC24A3, SLC25A15, SLC26A4, SLC26A7, SLC27A6, SLC29A4, SLC2A13, SLC30A2, SLC34A2, SLC35F2, SLC39A10, SLC39A14, SLC4A4, SLC5A8, SLC6A20, SLC7A4, SLCO4A1, SLITRK6, SNAI1, SNAP25, SNX22, SORBS2, SOSTDC1, SOX4, SPHK1, SPINT1, SPOCD1, SPOCK1, SPOCK2, ST6GALNAC5, STARD13, STING1, STMN2, STRA6, STXBP5L, SUSD4, SYT1, SYT12, SYT9, SYTL1, SYTL2, SYTL3, TACSTD2, TBC1D2, TCF7L1, TCN1, TFCP2L1, TFPI2, TGFA, TGFBR1, TGM1, TIAM1, TK1, TM4SF1, TM4SF4, TMC6, TMCC3, TMEM100, TMEM117, TMEM130, TMEM163, TMEM171, TMEM220, TMEM232, TMEM59L, TMEM79, TMEM92, TMPRSS4, TMPRSS6, TNC, TNFRSF12A, TNFSF4, TNFSF9, TNS3, TOP6BL, TPO, TREM1, TRIM46, TRIM47, TRIM63, TRPM3, TRPM5, TSC22D1, TTC39A, TTC39B, TUSC3, TYMS, UGT8, UNC5CL, UPP1, USP49, VASN, VCAN, VTCN1, WASF3, WDR72, WFS1, WNT10A, WSCD2, WTIP, XDH, XPR1, YPEL4, ZMAT4, ZNF536

Column: 41467_2019_13803_MOESM16_ESM.xlsx-UCEC-Gene; 41467_2019_13803_MOESM16_ESM.xlsx-UCEC-ID
Caption: the tumor suppressors downregulated had low expression (Methods; Fig. 2b, Fig. 7c; Supplementary Data **13**)  Supplementary Data 13
Genes (204): ACOT7, AIMP2, AKT3, ANAPC11, ANLN, ANXA2, AQP1, ARHGAP11A, ARHGEF17, ARL11, ASF1B, ASPM, ATAD2, ATAD5, AURKA, AURKB, BIRC5, BLM, BRIP1, BUB1, CCDC150, CCDC18, CCNA2, CCNB1, CCNE1, CCNF, CD2, CD52, CD93, CDC20, CDC25A, CDC25C, CDC45, CDC6, CDC7, CDCA2, CDCA5, CDCA8, CDH5, CDK1, CDKN3, CENPE, CENPF, CENPN, CENPO, CEP55, CHAF1A, CHAF1B, CHEK1, CIT, CKAP2L, CLEC14A, CLSPN, CMKLR1, COMP, CSE1L, CTLA4, CXCL9, DBF4, DEPDC1, DEPDC1B, DIAPH3, DLGAP5, DSCC1, DSN1, DTL, E2F1, E2F2, E2F8, EME1, ENG, ESPL1, EXO1, EZH2, FANCD2, FASN, FBXO5, FIRRM, FLI1, FOXM1, GADD45B, GIMAP1, GIMAP4, GIMAP5, GINS1, GINS2, GINS4, GMNN, GPSM2, GTSE1, H2AX, HJURP, HMMR, HROB, IFFO1, IL16, IL21R, IL2RA, INCENP, IQGAP3, KIF11, KIF14, KIF15, KIF18A, KIF18B, KIF20A, KIF20B, KIF22, KIF23, KIF2C, KIFC1, LILRB1, LIN9, LMNB1, MAD2L1, MCM10, MCM2, MCM4, MCM6, MCM7, MCM8, MEF2C, MELK, MKI67, MMRN2, MYBL2, NCAPD2, NCAPG, NCAPG2, NCAPH, NDC80, NEIL3, NEK2, NFAM1, NUDT1, NUF2, NUSAP1, OIP5, PBK, PCNA, PGR, PIF1, PILRA, PKMYT1, PLK1, PLK4, POC1A, POLA2, POLD1, POLQ, PPP1R16B, PRC1, PRIM1, PSMC3IP, PSRC1, PTPN7, PTTG1, RACGAP1, RAD51, RAD51AP1, RAD54L, RANBP1, RFC2, RFC3, RFC4, RHOJ, RNASEH2A, RRM2, RTKN2, SACK1D, SCARF1, SH2D3C, SIRPG, SKA1, SKA3, SLC1A3, SMC2, SMC4, SOX17, SPC24, SPC25, STIL, SUV39H2, TACC3, TCF19, TIMELESS, TOP2A, TPX2, TROAP, TTF2, TTK, TUBA1B, TYMS, UBE2C, UBE2T, WDHD1, WDR62, WDR76, XRCC2, XRCC3, ZEB2, ZNF367, ZWILCH, ZWINT
